Paper: PMC11436371 (part 1 of 2)
Gene lists read by software from the paper's tables and supplementary files (Rummagene). Names were converted to human gene symbols, whatever the organism studied; row order is not kept.

Column: 41590_2024_1943_MOESM3_ESM.xlsx-Table_1b-Table_1b_Gene_panels_for_the_5_spatial_transcriptomics_datasets_generated_in_this_study
Genes (948): ABL1, ABL2, ACE, ACE2, ACKR1, ACKR3, ACKR4, ACTA2, ACTG2, ACVR1, ACVR1B, ACVR2A, ACVRL1, ADGRA2, ADGRA3, ADGRB2, ADGRB3, ADGRD1, ADGRE1, ADGRE2, ADGRE5, ADGRF1, ADGRF3, ADGRF4, ADGRF5, ADGRG1, ADGRG2, ADGRG3, ADGRG5, ADGRG6, ADGRL1, ADGRL2, ADGRL4, ADGRV1, ADIPOQ, ADIRF, ADM2, ADORA2A, AGR2, AHI1, AHR, AKT1, ALCAM, ANGPT1, ANGPT2, ANGPT4, ANGPTL1, ANXA1, ANXA2, ANXA4, APOA1, APOB, APOD, APP, AQP3, AR, AREG, ARF1, ARG1, ARHGDIB, ARTN, ATF3, ATG10, ATG12, ATG5, ATM, ATR, AXL, AZGP1, AZU1, B2M, B3GNT7, BAG3, BATF3, BAX, BBLN, BCL2, BCL2L1, BECN1, BEST1, BGN, BID, BIRC5, BMP1, BMP2, BMP3, BMP4, BMP5, BMP6, BMP7, BMPR1A, BMPR2, BMX, BRCA1, BST1, BST2, BTG1, BTK, C11orf96, C1QA, C1QB, C1QC, C5AR2, CALB1, CALD1, CALM1, CALM2, CALM3, CAMP, CASP3, CASP8, CASR, CAV1, CCL11, CCL13, CCL15, CCL18, CCL19, CCL2, CCL20, CCL21, CCL23, CCL26, CCL28, CCL3, CCL3L3, CCL4, CCL4L2, CCL5, CCL7, CCL8, CCND1, CCR1, CCR10, CCR2, CCR5, CCR7, CCRL2, CD14, CD163, CD164, CD19, CD2, CD209, CD24, CD27, CD274, CD276, CD28, CD300A, CD33, CD34, CD36, CD37, CD38, CD3D, CD3E, CD3G, CD4, CD40, CD40LG, CD44, CD47, CD48, CD52, CD53, CD55, CD58, CD59, CD5L, CD63, CD68, CD69, CD70, CD74, CD79A, CD80, CD81, CD83, CD84, CD86, CD8A, CD8B, CD9, CDH1, CDH11, CDH5, CDKN1A, CDKN3, CEACAM1, CEACAM6, CELSR1, CELSR2, CENPF, CFD, CFLAR, CHEK1, CHEK2, CHGA, CHI3L1, CIDEA, CIITA, CLCF1, CLDN4, CLEC10A, CLEC12A, CLEC14A, CLEC1A, CLEC2B, CLEC2D, CLEC4A, CLEC4D, CLEC4E, CLEC5A, CLEC7A, CLOCK, CLU, CMKLR1, CNTFR, COL11A1, COL12A1, COL14A1, COL15A1, COL16A1, COL17A1, COL18A1, COL1A1, COL1A2, COL21A1, COL27A1, COL3A1, COL4A1, COL4A2, COL4A5, COL5A1, COL5A2, COL5A3, COL6A1, COL6A2, COL6A3, COL8A1, COL9A1, COL9A2, COL9A3, COTL1, CPA3, CPB1, CRIP1, CRP, CRYAB, CSF1, CSF1R, CSF2, CSF2RA, CSF2RB, CSF3, CSF3R, CSHL1, CSK, CST7, CTLA4, CTNNB1, CTSG, CTSW, CUZD1, CX3CL1, CX3CR1, CXCL1, CXCL10, CXCL12, CXCL14, CXCL16, CXCL17, CXCL2, CXCL3, CXCL5, CXCL6, CXCL8, CXCL9, CXCR1, CXCR2, CXCR3, CXCR4, CXCR5, CXCR6, CYP19A1, CYP1B1, CYSTM1, DCN, DDC, DDIT3, DDR1, DDR2, DHRS2, DLL1, DMBT1, DNMT1, DNMT3A, DNTT, DPP4, DST, DUSP1, DUSP2, DUSP4, DUSP5, DUSP6, EFNA1, EFNA4, EFNA5, EFNB1, EFNB2, EFNB3, EGF, EGFR, EIF5A, ELANE, EMP3, ENG, ENTPD1, EOMES, EPCAM, EPHA2, EPHA3, EPHA4, EPHA7, EPHB2, EPHB3, EPHB4, EPHB6, EPOR, ERBB2, ERBB3, ESAM, ESR1, ETS1, ETV4, ETV5, EZH2, EZR, FABP4, FABP5, FAS, FASLG, FASN, FCER1G, FCGBP, FCGR3A, FCRLA, FES, FFAR2, FFAR3, FFAR4, FGF1, FGF12, FGF13, FGF18, FGF2, FGF7, FGF9, FGFR1, FGFR2, FGFR3, FGG, FGR, FKBP11, FLT1, FLT3LG, FN1, FOS, FOXF1, FOXP3, FPR1, FYB1, FYN, FZD1, FZD3, FZD4, FZD5, FZD6, FZD7, FZD8, G6PC2, G6PD, GADD45B, GAS6, GATA3, GC, GCG, GDF10, GDF15, GDF3, GDF6, GDF9, GDNF, GLUD1, GLUL, GNLY, GPBAR1, GPER1, GPNMB, GPR183, GPX1, GPX3, GSN, GSTP1, GZMA, GZMB, GZMH, GZMK, H2AZ1, H4C3, HAVCR2, HBA1, HBB, HCAR2, HCAR3, HCK, HCST, HDAC1, HDAC11, HDAC3, HDAC4, HDAC5, HGF, HIF1A, HILPDA, HLA-A, HLA-B, HLA-C, HLA-DPA1, HLA-DPB1, HLA-DQA1, HLA-DQB1, HLA-DRA, HLA-DRB1, HLA-DRB5, HLA-E, HMGB2, HMGN2, HPGDS, HSD17B2, HSD3B2, HSP90AA1, HSP90AB1, HSP90B1, HSPA1A, HSPA1B, HSPB1, HTT, IAPP, ICAM1, ICAM2, ICAM3, ICOS, ICOSLG, IDO1, IER3, IFI27, IFIH1, IFIT1, IFITM1, IFITM3, IFNA1, IFNAR1, IFNAR2, IFNB1, IFNG, IFNGR1, IFNGR2, IFNL2, IFNL3, IGF1, IGF1R, IGF2, IGF2R, IGFBP3, IGFBP5, IGFBP6, IGFBP7, IL10, IL10RA, IL10RB, IL11, IL11RA, IL12A, IL12B, IL12RB1, IL12RB2, IL13RA1, IL15, IL15RA, IL16, IL17A, IL17B, IL17D, IL17RA, IL17RB, IL17RE, IL18, IL18R1, IL1A, IL1B, IL1R1, IL1R2, IL1RAP, IL1RN, IL2, IL20, IL20RA, IL22RA1, IL23A, IL24, IL27RA, IL2RA, IL2RB, IL2RG, IL32, IL33, IL33R, IL34, IL36G, IL3RA, IL4R, IL6, IL6R, IL6ST, IL7, IL7R, INHA, INHBA, INHBB, INS, INSR, IRF3, IRF4, ITGA1, ITGA2, ITGA3, ITGA5, ITGA6, ITGA9, ITGAE, ITGAL, ITGAM, ITGAV, ITGAX, ITGB1, ITGB2, ITGB4, ITGB5, ITGB6, ITGB8, ITK, ITM2A, JAG1, JAK1, JAK2, JCHAIN, JUN, JUNB, KDR, KIT, KITLG, KLF2, KLK3, KLRB1, KLRK1, KRAS, KRT1, KRT10, KRT13, KRT14, KRT15, KRT16, KRT17, KRT18, KRT19, KRT20, KRT23, KRT24, KRT4, KRT5, KRT6A, KRT6B, KRT6C, KRT7, KRT8, KRT80, KRT86, LAG3, LAIR1, LAMP2, LAMP3, LCN2, LDLR, LEFTY1, LEFTY2, LEP, LGALS1, LGALS3, LGALS3BP, LGALS9, LIF, LIFR, LMNA, LMTK1, LPAR5, LTB, LTBR, LTF, LUM, LY6D, LY75, LYN, LYZ, MAF, MAML2, MAP1LC3B, MAPK13, MAPK14, MARCO, MECOM, MERTK, MET, MGP, MIF, MKI67, MMP1, MMP10, MMP12, MMP14, MMP16, MMP19, MMP2, MMP3, MMP7, MMP8, MMP9, MPO, MRC1, MRC2, MS4A1, MS4A4A, MSMB, MST1R, MT1X, MT2A, MTOR, MX1, MXRA8, MYC, MYH11, MYL9, MZB1, MZT2A, NANOG, NCR1, NDRG1, NFKB1, NFKBIA, NGFR, NKG7, NLRC4, NLRC5, NLRP1, NLRP2, NLRP3, NOD2, NOSIP, NOTCH1, NOTCH2, NOTCH3, NPPB, NPPC, NPR1, NPR2, NPR3, NR1H2, NR1H3, NR1H4, NR3C1, NRG1, NRG4, NRIP3, NRXN1, NRXN3, NTRK2, OAS1, OAS2, OAS3, OASL, OLFM4, OLR1, OSM, OSMR, OXER1, OXGR1, P2RX5, P2RY12, PARP1, PCNA, PDCD1, PDCD1LG2, PDGFA, PDGFB, PDGFC, PDGFD, PDGFRA, PDGFRB, PECAM1, PF4, PGF, PGR, PHLDA2, PIGR, PLA2R1, PLAC8, PNOC, POU5F1, PPARA, PPARD, PPARG, PPBP, PRF1, PROK2, PROKR1, PRSS2, PSAP, PSCA, PTGDR2, PTGDS, PTGES, PTGES2, PTGES3, PTGIS, PTGS1, PTGS2, PTHLH, PTK2, PTK6, PTPRC, PTPRCAP, PTTG1, QRFPR, RAC1, RAC2, RAD51, RAMP1, RAMP2, RAMP3, RARA, RARB, RARG, RARRES1, RARRES2, RB1, RBPJ, REG1A, RELA, RELT, RGCC, RGS1, RGS2, RGS5, RIGI, RNF43, ROR1, RORA, RPL21, RPL22, RPL32, RPL34, RPL37, RPS4Y1, RSPO1, RSPO2, RSPO3, RUNX3, RXRA, RXRB, RYK, S100A10, S100A2, S100A4, S100A6, S100A8, S100A9, S100B, S100P, SAA1, SAA2, SAT1, SCG5, SCGB3A1, SEC23A, SEC61G, SELENOP, SELL, SELPLG, SERPINA1, SERPINA3, SERPINB5, SERPINH1, SFN, SIGIRR, SLC2A1, SLC2A4, SLC40A1, SLPI, SMAD2, SMAD3, SMAD4, SMARCB1, SMO, SNAI1, SNAI2, SOD1, SOD2, SOSTDC1, SOX2, SOX4, SOX9, SPARCL1, SPINK1, SPOCK2, SPP1, SPRY2, SPRY4, SQSTM1, SRC, SREBF1, SRGN, SST, ST6GAL1, ST6GALNAC3, STAT1, STAT3, STAT4, STAT5A, STAT5B, STAT6, STMN1, SUCNR1, SYK, TACSTD2, TAGLN, TAP1, TAP2, TBX21, TCL1A, TEK, TFEB, TGFB1, TGFB2, TGFB3, TGFBR1, TGFBR2, THBS1, THBS2, TIE1, TIGIT, TIMP1, TLR1, TLR2, TLR3, TLR4, TLR5, TLR7, TLR8, TM4SF1, TNF, TNFAIP6, TNFRSF10A, TNFRSF10B, TNFRSF10D, TNFRSF11A, TNFRSF11B, TNFRSF12A, TNFRSF13B, TNFRSF14, TNFRSF17, TNFRSF18, TNFRSF19, TNFRSF1A, TNFRSF1B, TNFRSF21, TNFRSF4, TNFRSF9, TNFSF10, TNFSF12, TNFSF13B, TNFSF14, TNFSF15, TNFSF18, TNFSF4, TNFSF8, TNFSF9, TOP2A, TOX, TP53, TPM1, TPM2, TPSAB1, TPSB2, TSC22D1, TSHZ2, TSLP, TTR, TUBB, TUBB4B, TWIST1, TWIST2, TXK, TYK2, TYMS, TYROBP, UBE2C, UCP1, UPK3A, VCAM1, VCAN, VEGFA, VEGFB, VEGFC, VEGFD, VHL, VIM, VPREB3, VSIR, VTN, VWF, WIF1, WNT10B, WNT11, WNT2, WNT2B, WNT3, WNT5A, WNT5B, WNT7A, WNT7B, WNT9A, XBP1, XCL1, XCL2, YBX3, YES1, ZFP36

Column: 41590_2024_1943_MOESM3_ESM.xlsx-Table_1b-Unnamed_1
Genes (278): ABCC11, ACTA2, ACTG2, ADAM9, ADGRE5, ADH1B, ADIPOQ, AGR3, AIF1, AKR1C1, AKR1C3, ALDH1A3, ANGPT2, ANKRD28, ANKRD29, ANKRD30A, APOBEC3A, APOBEC3B, APOC1, AQP1, AQP3, AR, AVPR1A, BACE2, BANK1, BASP1, C1QA, C1QC, C2orf42, C5orf46, C6orf132, CAV1, CAVIN2, CCDC6, CCDC80, CCL5, CCL8, CCND1, CCPG1, CCR7, CD14, CD163, CD19, CD247, CD27, CD274, CD3E, CD3G, CD4, CD68, CD69, CD79A, CD79B, CD80, CD83, CD86, CD8A, CD9, CD93, CDC42EP1, CDH1, CEACAM6, CEACAM8, CENPF, CLEC14A, CLEC9A, CLIC6, COXFA4L2, COXFA4L3, CPA3, CRISPLD2, CTH, CTLA4, CTSG, CTTN, CX3CR1, CXCL12, CXCL16, CXCL5, CXCR4, CYRIA, CYTIP, DAPK3, DMKN, DNAAF1, DNTTIP1, DPT, DSC2, DSP, DST, DUSP2, DUSP5, EGFL7, EGFR, EIF4EBP1, ENAH, EPCAM, ERBB2, ERN1, ESM1, ESR1, FAM107B, FASN, FBLN1, FCER1A, FCER1G, FCGR3A, FGL2, FLNB, FOXA1, FOXC2, FOXP3, FSTL3, GATA3, GJB2, GLIPR1, GNLY, GPR183, GZMA, GZMK, HAVCR2, HMGA1, HOOK2, HOXD8, HOXD9, HPX, IGF1, IGSF6, IL2RA, IL2RG, IL3RA, IL7R, ITGAM, ITGAX, ITM2C, JUP, KARS1, KDR, KIT, KLF5, KLRB1, KLRC1, KLRD1, KLRF1, KRT14, KRT23, KRT5, KRT6B, KRT7, KRT8, LAG3, LARS1, LDHB, LGALSL, LILRA4, LPL, LPXN, LRRC15, LTB, LUM, LY86, LYPD3, LYZ, MAP3K8, MDM2, MKI67, MLPH, MMP1, MMP12, MMP2, MMRN2, MNDA, MRC1, MS4A1, MUC6, MYBPC1, MYH11, MYLK, MYO5B, MZB1, NARS1, NCAM1, NCOR2, NKG7, NOSTRIN, OCIAD2, OPRPN, OXTR, PCLAF, PDCD1, PDCD1LG2, PDE4A, PDGFRA, PDGFRB, PDK4, PECAM1, PELI1, PGR, PIGR, PIM1, PLD4, POSTN, PPARG, PRDM1, PRF1, PTGDS, PTN, PTPRC, PTRHD1, RAB30, RAMP2, RAPGEF3, RHOH, RORC, RTKN2, RUNX1, S100A14, S100A4, S100A8, SCD, SCGB2A1, SDC4, SEC11C, SEC24A, SELL, SERHL2, SERPINA3, SERPINB9, SFRP1, SFRP4, SH3YL1, SLAMF1, SLAMF7, SLC25A37, SLC5A6, SMAP2, SMS, SNAI1, SOX17, SOX18, SPIB, SQLE, SRPK1, SSTR2, STC1, SVIL, TAC1, TACSTD2, TCEAL7, TCF4, TCF7, TCIM, TCL1A, TENT5C, TFAP2A, THAP2, TIFA, TIGIT, TIMP4, TMEM147, TNFRSF17, TOMM7, TOP2A, TPD52, TPSAB1, TRAF4, TRAPPC3, TRIB1, TUBA4A, TUBB2B, UCP1, USP53, VOPP1, VWF, WARS1, ZEB1, ZEB2, ZNF562

Column: 41590_2024_1943_MOESM3_ESM.xlsx-Table_1b-Unnamed_2
Genes (140): ADAR, APMAP, ARG1, ARID1A, ATF3, BATF3, BCAM, BCL2, BRCA1, BRCA2, C1QA, C1QB, CASP8, CCL2, CCL5, CCR2, CCR6, CCR7, CD14, CD19, CD226, CD24, CD244, CD27, CD274, CD28, CD34, CD38, CD3E, CD4, CD40, CD40LG, CD47, CD7, CD79A, CD80, CD83, CD8A, CDH1, CDK12, CDK4, CDK6, CSF1R, CTLA4, CTNNB1, CX3CR1, CXCL10, CXCL11, CXCL16, CXCL5, CXCL8, CXCL9, CXCR4, CXCR6, DDX5, EGR1, ENTPD1, EOMES, EP300, EPCAM, EZH2, FAP, FAS, FOS, FOXP3, GADD45B, GPR84, GPX4, HAVCR2, HDAC1, HDAC2, HDAC3, HDAC4, HDAC5, HDAC6, HLA-A, ICOS, ICOSLG, IDH2, IDO1, IL10, IL17A, IL22, IL2RA, IL7, JUN, KLF4, KLF6, KLRB1, KMT2C, LAG3, LEF1, LST1, MMP9, MS4A1, MUC16, MYC, NCAM1, NF1, NFKBIA, NFKBIZ, NOTCH2, NOTCH3, NR4A1, NSD1, PDCD1, PDGFRA, PDGFRB, PECAM1, PIK3CA, PPARG, PSMB9, PTEN, PTPN2, PTPRC, RAD51, RB1, SAT1, SETDB1, SIK2, SIRPA, SIRPG, SIRT1, SIRT2, SMARCA4, SMARCD1, SNAI1, STMN1, TAF2, TAF7, TAF8, TAPBP, TBX21, TGFB1, TIGIT, TNF, TP53, TREM2, VEGFA, VIM

Column: 41590_2024_1943_MOESM3_ESM.xlsx-Table_1b-Unnamed_4
Genes (963): ABL1, ABL2, ACACB, ACE, ACKR1, ACKR3, ACKR4, ACP5, ACTA2, ACTG2, ACVR1, ACVR1B, ACVR2A, ACVRL1, ADGRA2, ADGRA3, ADGRE2, ADGRE5, ADGRF1, ADGRF3, ADGRF5, ADGRG1, ADGRG3, ADGRG5, ADGRG6, ADGRL1, ADGRL2, ADGRL4, ADGRV1, ADIPOQ, ADIRF, ADM2, AGR2, AHI1, AHR, AIF1, AKT1, ALCAM, ALOX5AP, ANGPT1, ANGPT2, ANGPTL1, ANKRD1, ANXA1, ANXA2, ANXA4, APOA1, APOC1, APOD, APOE, APP, AQP3, AR, AREG, ARF1, ARG1, ARHGDIB, ARID5B, ATF3, ATG10, ATG12, ATG5, ATM, ATP5F1B, ATP5F1E, ATR, AXL, AZGP1, AZU1, B2M, B3GNT7, BAG3, BASP1, BAX, BBLN, BCL2, BCL2L1, BECN1, BEST1, BGN, BID, BIRC3, BIRC5, BMP1, BMP2, BMP3, BMP4, BMP5, BMP7, BMPR1A, BMPR2, BRAF, BRCA1, BST1, BST2, BTF3, BTG1, BTK, C11orf96, C1QA, C1QB, C1QC, C5AR2, CACNA1C, CALB1, CALD1, CALM1, CALM2, CALM3, CAMP, CASP3, CASP8, CASR, CAV1, CCDC80, CCL11, CCL13, CCL15, CCL17, CCL18, CCL19, CCL2, CCL20, CCL21, CCL22, CCL26, CCL28, CCL5, CCL8, CCND1, CCR1, CCR10, CCR2, CCR5, CCR7, CCRL2, CD14, CD163, CD164, CD19, CD1C, CD2, CD209, CD22, CD24, CD27, CD274, CD276, CD28, CD300A, CD33, CD34, CD36, CD37, CD38, CD3D, CD3E, CD3G, CD4, CD40, CD40LG, CD44, CD47, CD48, CD52, CD53, CD55, CD58, CD59, CD5L, CD63, CD68, CD69, CD70, CD74, CD79A, CD80, CD81, CD83, CD84, CD86, CD8A, CD8B, CD9, CD93, CDH1, CDH11, CDH19, CDH5, CDKN1A, CDKN3, CEACAM1, CEACAM6, CELSR1, CELSR2, CENPF, CFD, CFLAR, CHEK1, CHEK2, CHI3L1, CIDEA, CIITA, CLCF1, CLDN4, CLEC10A, CLEC12A, CLEC14A, CLEC1A, CLEC2B, CLEC2D, CLEC4A, CLEC4D, CLEC4E, CLEC5A, CLEC7A, CLOCK, CLU, CMKLR1, CNTFR, COL11A1, COL12A1, COL14A1, COL15A1, COL16A1, COL17A1, COL18A1, COL1A1, COL1A2, COL21A1, COL27A1, COL3A1, COL4A1, COL4A2, COL4A5, COL5A1, COL5A2, COL5A3, COL6A1, COL6A2, COL6A3, COL8A1, COL9A2, COL9A3, COTL1, COX4I2, COXFA4L2, CPA3, CPB1, CRIP1, CRP, CRYAB, CSF1, CSF1R, CSF2, CSF2RA, CSF2RB, CSF3, CSF3R, CSHL1, CSK, CSPG4, CST7, CSTB, CTLA4, CTNNB1, CTSD, CTSG, CTSW, CUZD1, CX3CL1, CX3CR1, CXCL10, CXCL12, CXCL13, CXCL14, CXCL16, CXCL17, CXCL5, CXCL8, CXCL9, CXCR1, CXCR2, CXCR3, CXCR4, CXCR5, CXCR6, CYP1B1, CYP2U1, CYSTM1, DCN, DDC, DDIT3, DDR1, DDR2, DHRS2, DLL1, DLL4, DMBT1, DNMT1, DNMT3A, DPP4, DPT, DST, DUSP1, DUSP2, DUSP4, DUSP5, DUSP6, EFNA1, EFNA4, EFNA5, EFNB1, EFNB2, EGF, EGFR, ELANE, EMP3, ENG, ENO1, ENTPD1, EOMES, EPCAM, EPHA2, EPHA3, EPHA4, EPHA7, EPHB2, EPHB3, EPHB4, EPHB6, EPOR, ERBB2, ERBB3, ESAM, ESR1, ETS1, ETV4, ETV5, EZH2, EZR, FABP4, FABP5, FAP, FAS, FASLG, FASN, FAU, FCER1G, FCGBP, FCRLA, FES, FFAR2, FFAR3, FFAR4, FGF1, FGF12, FGF13, FGF18, FGF2, FGF7, FGF9, FGFR1, FGFR2, FGFR3, FGG, FGR, FHIT, FKBP11, FKBP5, FLT1, FLT3LG, FN1, FOS, FOXF1, FOXP3, FPR1, FYB1, FYN, FZD1, FZD3, FZD4, FZD5, FZD6, FZD7, FZD8, G0S2, G6PD, GADD45B, GAS6, GATA3, GC, GCG, GDF15, GLUD1, GLUL, GNLY, GPBAR1, GPER1, GPNMB, GPR183, GPX1, GPX3, GSK3B, GSN, GSTP1, GZMA, GZMB, GZMH, GZMK, H2AZ1, H4C3, HAVCR2, HBB, HCK, HCST, HDAC1, HDAC11, HDAC3, HDAC4, HDAC5, HEXB, HEY1, HGF, HIF1A, HILPDA, HLA-DPA1, HLA-DPB1, HLA-DQA1, HLA-DRA, HMGB2, HMGCS1, HMGN2, HPGDS, HSD17B2, HSP90AA1, HSP90AB1, HSP90B1, HSPB1, HSPG2, HTT, IAPP, ICA1, ICAM1, ICAM2, ICAM3, ICOS, ICOSLG, IDO1, IER3, IFI27, IFI44L, IFI6, IFIH1, IFIT1, IFIT3, IFITM1, IFITM3, IFNAR1, IFNAR2, IFNG, IFNGR1, IFNGR2, IGF1, IGF1R, IGF2, IGF2R, IGFBP3, IGFBP5, IGFBP6, IGFBP7, IKZF3, IL10, IL10RA, IL10RB, IL11, IL11RA, IL12A, IL12B, IL12RB1, IL12RB2, IL13RA1, IL15, IL15RA, IL16, IL17A, IL17B, IL17D, IL17RA, IL17RB, IL17RE, IL18, IL18R1, IL1A, IL1B, IL1R1, IL1R2, IL1RAP, IL1RN, IL2, IL20, IL20RA, IL22RA1, IL23A, IL24, IL27RA, IL2RA, IL2RB, IL2RG, IL32, IL33, IL33R, IL34, IL36G, IL3RA, IL4R, IL6, IL6R, IL6ST, IL7, IL7R, INHA, INHBA, INHBB, INS, INSIG1, INSR, IRF3, IRF4, ISG15, ITGA1, ITGA2, ITGA3, ITGA5, ITGA6, ITGA8, ITGA9, ITGAE, ITGAL, ITGAM, ITGAV, ITGAX, ITGB1, ITGB2, ITGB4, ITGB5, ITGB6, ITGB8, ITK, ITM2A, ITM2B, JAG1, JAK1, JAK2, JCHAIN, JUN, JUNB, KDR, KIT, KITLG, KLF2, KLK3, KLRB1, KLRF1, KLRK1, KRAS, KRT1, KRT10, KRT13, KRT14, KRT15, KRT16, KRT17, KRT18, KRT19, KRT20, KRT23, KRT4, KRT5, KRT7, KRT8, KRT80, KRT86, LAG3, LAIR1, LAMA4, LAMP2, LAMP3, LCN2, LDB2, LDHA, LDLR, LEFTY1, LEP, LGALS1, LGALS3, LGALS3BP, LGALS9, LGR5, LIF, LIFR, LMNA, LMTK1, LPAR5, LTB, LTBR, LTF, LUM, LY6D, LY75, LYN, LYVE1, LYZ, MAF, MAML2, MAP2K1, MAPK13, MAPK14, MARCKSL1, MARCO, MB, MECOM, MERTK, MET, MFAP5, MGP, MIF, MKI67, MMP1, MMP12, MMP14, MMP19, MMP2, MMP7, MMP9, MPO, MRC1, MRC2, MS4A1, MS4A4A, MS4A6A, MSMB, MSR1, MST1R, MT1X, MT2A, MTOR, MX1, MXRA8, MYC, MYH11, MYH6, MYL12A, MYL4, MYL7, MYL9, MZB1, NACA, NANOG, NCAM1, NCR1, NDRG1, NELL2, NFKB1, NFKBIA, NGFR, NKG7, NLRC4, NLRC5, NLRP1, NLRP2, NLRP3, NOD2, NOSIP, NOTCH1, NOTCH2, NOTCH3, NPPC, NPR1, NPR2, NPR3, NR1H2, NR1H3, NR2F2, NR3C1, NRG1, NRXN1, NRXN3, NTRK2, NUPR1, NUSAP1, OAS1, OAS2, OAS3, OASL, OLFM4, OLR1, OSM, OSMR, P2RX5, PARP1, PCNA, PDCD1, PDCD1LG2, PDGFA, PDGFB, PDGFC, PDGFD, PDGFRA, PDGFRB, PDS5A, PECAM1, PFN1, PGF, PGK1, PGR, PHLDA2, PIGR, PLAC8, PLAC9, PLCG1, PLD3, PNOC, POU5F1, PPARA, PPARD, PPARG, PPIA, PRF1, PROX1, PRSS2, PRTN3, PSAP, PSCA, PSD3, PTEN, PTGDR2, PTGDS, PTGES, PTGES2, PTGES3, PTGIS, PTGS1, PTGS2, PTK2, PTK6, PTPRC, PTPRCAP, PTTG1, PXDN, QRFPR, RAC1, RAC2, RACK1, RAG1, RAMP1, RAMP2, RAMP3, RARA, RARB, RARG, RARRES1, RARRES2, RB1, RBM47, RBPJ, REG1A, RELA, RELT, RGCC, RGS1, RGS13, RGS2, RGS5, RIGI, RNF43, ROR1, RORA, RPL21, RPL22, RPL32, RPL34, RPL37, RPS4Y1, RSPO3, RUNX3, RXRA, RXRB, RYK, RYR2, S100A10, S100A2, S100A4, S100A6, S100A8, S100A9, S100B, S100P, SAT1, SCG5, SCGB3A1, SEC23A, SEC61G, SELENOP, SELL, SELPLG, SERPINA1, SERPINA3, SERPINB5, SERPINH1, SFN, SH3BGRL3, SIGIRR, SLA, SLC2A1, SLC40A1, SLCO2B1, SLPI, SMAD2, SMAD3, SMAD4, SMARCB1, SMO, SNAI1, SNAI2, SOD1, SOD2, SORBS1, SOSTDC1, SOX2, SOX4, SOX9, SPARCL1, SPINK1, SPOCK2, SPP1, SPRY2, SPRY4, SQLE, SQSTM1, SRC, SREBF1, SRGN, SRSF2, SST, ST6GAL1, ST6GALNAC3, STAT1, STAT3, STAT4, STAT5A, STAT5B, STAT6, STMN1, SYK, TACSTD2, TAGLN, TAP1, TAP2, TBX21, TCAP, TCF7, TCL1A, TEK, TFEB, TGFB1, TGFB2, TGFB3, TGFBI, TGFBR1, TGFBR2, THBS1, THBS2, THSD4, TIE1, TIGIT, TIMP1, TLR1, TLR2, TLR3, TLR4, TLR5, TLR7, TLR8, TM4SF1, TNF, TNFAIP6, TNFRSF10A, TNFRSF10B, TNFRSF10D, TNFRSF11A, TNFRSF11B, TNFRSF12A, TNFRSF13B, TNFRSF14, TNFRSF17, TNFRSF18, TNFRSF19, TNFRSF1A, TNFRSF1B, TNFRSF21, TNFRSF4, TNFRSF9, TNFSF10, TNFSF12, TNFSF13B, TNFSF14, TNFSF15, TNFSF4, TNFSF8, TNFSF9, TNNC1, TNNT2, TOP2A, TOX, TP53, TPI1, TPM1, TPM2, TPT1, TSC22D1, TSHZ2, TTN, TTR, TUBB, TUBB4B, TWIST1, TWIST2, TXK, TYK2, TYMS, TYROBP, UBA52, UBE2C, UPK3A, VCAM1, VCAN, VEGFA, VEGFB, VEGFC, VEGFD, VHL, VIM, VPREB3, VSIR, VTN, VWA1, VWF, WIF1, WNT10B, WNT11, WNT3, WNT5A, WNT5B, WNT7A, WNT7B, WNT9A, XBP1, XKR4, YBX3, YES1, ZBTB16, ZFP36

Column: 41590_2024_1943_MOESM3_ESM.xlsx-Table_1b-Unnamed_5
Genes (645): ABCB1, ABCC3, ABL1, ABL2, ABRAXAS1, ACTA2, ACVR1, ACVR1B, AGO1, AJUBA, AKT1, AKT2, AKT3, ALK, AMER1, APC, APLNR, APOB, AR, ARAF, ARHGAP26, ARHGAP35, ARID1A, ARID1B, ARID2, ARID5B, ASNS, ASPSCR1, ASXL1, ATIC, ATM, ATP7B, ATR, ATRX, AURKA, AURKB, AXIN1, AXIN2, AXL, B2M, BAP1, BARD1, BCL10, BCL11B, BCL2, BCL2L1, BCL2L11, BCL6, BCL7A, BCLAF1, BCOR, BCORL1, BCR, BIRC3, BLM, BMPR1A, BRAF, BRCA1, BRCA2, BRD4, BRIP1, BTG1, BTK, BUB1B, C11orf65, C3orf70, C8orf34, CALR, CARD11, CARM1, CASP8, CASR, CBFB, CBL, CBLB, CBLC, CBR3, CCDC6, CCND1, CCND2, CCND3, CCNE1, CD19, CD22, CD274, CD40, CD70, CD79A, CD79B, CDC73, CDH1, CDK12, CDK4, CDK6, CDK8, CDKN1A, CDKN1B, CDKN1C, CDKN2A, CDKN2B, CDKN2C, CEBPA, CEP57, CFTR, CHD2, CHD4, CHD7, CHEK1, CHEK2, CIC, CIITA, CKS1B, CREBBP, CRKL, CRLF2, CSF1R, CSF3R, CTC1, CTCF, CTLA4, CTNNA1, CTNNB1, CTRC, CUL1, CUL3, CUL4A, CUL4B, CUX1, CXCR4, CYLD, CYP1B1, CYP2D6, CYP3A5, CYSLTR2, DAXX, DDB2, DDR2, DDX3X, DICER1, DIS3, DIS3L2, DKC1, DNM2, DNMT3A, DOT1L, DPYD, DYNC2H1, EBF1, ECT2L, EGF, EGFR, EGLN1, EIF1AX, ELF3, ELOC, EMSY, ENG, EP300, EPCAM, EPHA2, EPHA7, EPHB1, EPHB2, EPOR, ERBB2, ERBB3, ERBB4, ERCC1, ERCC2, ERCC3, ERCC4, ERCC5, ERCC6, ERG, ERRFI1, ESR1, ETS1, ETS2, ETV1, ETV4, ETV5, ETV6, EWSR1, EZH2, FANCA, FANCB, FANCC, FANCD2, FANCE, FANCF, FANCG, FANCI, FANCL, FANCM, FAS, FAT1, FBXO11, FBXW7, FCGR2A, FCGR3A, FDPS, FGF1, FGF10, FGF14, FGF2, FGF23, FGF3, FGF4, FGF5, FGF6, FGF7, FGF8, FGF9, FGFR1, FGFR2, FGFR3, FGFR4, FH, FHIT, FLCN, FLT1, FLT3, FLT4, FNTB, FOXA1, FOXL2, FOXO1, FOXO3, FOXP1, FOXQ1, FRS2, FUBP1, FUS, G6PD, GABRA6, GALNT12, GATA1, GATA2, GATA3, GATA4, GATA6, GEN1, GLI1, GLI2, GNA11, GNA13, GNAQ, GNAS, GPC3, GPS2, GREM1, GRIN2A, GRM3, GSTP1, H1-4, H3-3A, H3C2, H4C5, HAS3, HAVCR2, HDAC1, HDAC2, HDAC4, HGF, HIF1A, HLA-A, HLA-B, HLA-C, HLA-DMA, HLA-DMB, HLA-DOA, HLA-DOB, HLA-DPA1, HLA-DPB1, HLA-DQA1, HLA-DQA2, HLA-DQB1, HLA-DQB2, HLA-DRA, HLA-DRB1, HLA-DRB5, HLA-E, HLA-F, HLA-G, HNF1A, HNF1B, HOXA11, HOXB13, HRAS, HSD11B2, HSD3B1, HSD3B2, HSP90AA1, HSPH1, IDH1, IDH2, IDO1, IFIT1, IFIT2, IFIT3, IFNAR1, IFNAR2, IFNGR1, IFNGR2, IFNL3, IKBKE, IKZF1, IL10RA, IL15, IL2RA, IL6R, IL7R, ING1, INPP4B, IRF1, IRF2, IRF4, IRS2, ITPKB, JAK1, JAK2, JAK3, JUN, KAT6A, KDM5A, KDM5C, KDM5D, KDM6A, KDR, KEAP1, KEL, KIF1B, KIT, KLF4, KLHL6, KLLN, KMT2A, KMT2B, KMT2C, KMT2D, KRAS, L2HGDH, LAG3, LATS1, LCK, LDLR, LEF1, LMNA, LMO1, LRP1B, LYN, LZTR1, MAD2L2, MAF, MAFB, MAGI2, MALT1, MAP2K1, MAP2K2, MAP2K4, MAP3K1, MAP3K7, MAPK1, MAX, MC1R, MCL1, MDM2, MDM4, MED12, MEF2B, MEN1, MET, MGMT, MIB1, MITF, MKI67, MLH1, MLH3, MLLT3, MN1, MPL, MRE11, MS4A1, MSH2, MSH3, MSH6, MTAP, MTHFD2, MTHFR, MTOR, MTRR, MUTYH, MYB, MYC, MYCL, MYCN, MYD88, MYH11, NBN, NCOR1, NCOR2, NF1, NF2, NFE2L2, NFKBIA, NHERF1, NHP2, NKX2-1, NOP10, NOTCH1, NOTCH2, NOTCH3, NOTCH4, NPM1, NQO1, NRAS, NRG1, NSD1, NSD2, NT5C2, NTHL1, NTRK1, NTRK2, NTRK3, NUDT15, NUP98, OLIG2, P2RY8, PAK1, PALB2, PALLD, PAX3, PAX5, PAX7, PAX8, PBRM1, PCBP1, PDCD1, PDCD1LG2, PDGFRA, PDGFRB, PDK1, PHF6, PHGDH, PHLPP1, PHLPP2, PHOX2B, PIAS4, PIK3C2B, PIK3CA, PIK3CB, PIK3CD, PIK3CG, PIK3R1, PIK3R2, PIM1, PLCG1, PLCG2, PML, PMS1, PMS2, POLD1, POLE, POLH, POLQ, POT1, POU2F2, PPARA, PPARD, PPARG, PPM1D, PPP1R15A, PPP2R1A, PPP2R2A, PPP6C, PRCC, PRDM1, PREX2, PRKAR1A, PRKDC, PRKN, PRSS1, PTCH1, PTCH2, PTEN, PTPN11, PTPN13, PTPN22, PTPRD, PTPRT, QKI, RAC1, RAD21, RAD50, RAD51, RAD51B, RAD51C, RAD51D, RAD54L, RAF1, RANBP2, RARA, RASA1, RB1, RBM10, RECQL4, RET, RHEB, RHOA, RICTOR, RINT1, RIT1, RNF139, RNF43, ROS1, RPL5, RPS15, RPS6KB1, RPTOR, RRM1, RSF1, RUNX1, RUNX1T1, RXRA, SCG5, SDHA, SDHAF2, SDHB, SDHC, SDHD, SEC23B, SEMA3C, SETBP1, SETD2, SF3B1, SGK1, SH2B3, SHH, SLC26A3, SLC47A2, SLC49A4, SLIT2, SLX4, SMAD2, SMAD3, SMAD4, SMARCA1, SMARCA4, SMARCB1, SMARCE1, SMC1A, SMC3, SMO, SOCS1, SOD2, SOX10, SOX2, SOX9, SPEN, SPINK1, SPOP, SPRED1, SRC, SRSF2, STAG2, STAT3, STAT4, STAT5A, STAT5B, STAT6, STING1, STK11, SUFU, SUZ12, SYK, SYNE1, TAF1, TANC1, TAP1, TAP2, TARBP2, TBC1D12, TBL1XR1, TBX3, TCF3, TCF7L2, TCL1A, TENT5C, TERT, TET2, TFE3, TFEB, TFEC, TGFBR1, TGFBR2, TIGIT, TMEM127, TMPRSS2, TNF, TNFAIP3, TNFRSF14, TNFRSF17, TNFRSF9, TOP1, TOP2A, TP53, TP63, TPM1, TPMT, TRAF3, TRAF7, TSC1, TSC2, TSHR, TUSC3, TYMS, U2AF1, UBE2T, UGT1A1, UGT1A9, UMPS, VEGFA, VEGFB, VHL, VSIR, WEE1, WNK1, WNK2, WRN, WT1, XPA, XPC, XPO1, XRCC1, XRCC2, XRCC3, YEATS4, ZFHX3, ZMYM3, ZNF217, ZNF471, ZNF620, ZNF750, ZNRF3, ZRSR2

Column: 41590_2024_1943_MOESM3_ESM.xlsx-Table_3a-Table_3a_Cell_type_signatures_derived_from_scRNAseq_and_CellTypist_v2_0
Genes (160): ABCB9, ADGRG5, ALG14, ALG5, ANKRD28, AQP3, ARL5A, BANK1, BLNK, BRSK1, BTG2, BTK, C1GALT1C1, CCDC167, CCND2, CCPG1, CCR10, CD19, CD27, CD38, CD79A, CD79B, CDKN2C, CEP128, CHAC2, CIBAR2, COPE, CPNE5, CRELD2, CYTIP, DCPS, DDOST, DERL1, DERL3, DNAAF1, DNAJB9, DNAJC1, EAF2, EIF2AK3, ELL2, EMC7, ERLEC1, ERN1, FAABTP, FCRL5, FGF23, FKBP11, FKBP2, GALNT2, GLRX, GNG7, HERPUD1, HSP90B1, HSPA5, ICAM2, ICAM3, IFNAR2, IGLL1, IGLL5, ISG20, ITM2C, JCHAIN, JSRP1, KCNA3, KCNN3, KDELR2, KLF13, LAMP5, LAX1, LMAN1, LMAN2, LY9, MANF, MCEE, MEF2C, MEI1, MLKL, MS4A1, MYDGF, MZB1, NANS, NCLN, NDUFV2, NXPE3, P4HB, PARM1, PDIA4, PDIA6, PDK1, PIK3CG, PIM2, PKHD1L1, PLPP5, POU2AF1, PPIB, PRDM1, PRDX4, PREB, PTPRC, RABAC1, RNGTT, RPL22L1, RPN2, RRBP1, SDC1, SDF2L1, SEC11C, SEC14L1, SEC61B, SEL1L, SEL1L3, SELENOK, SELENOS, SEMA4A, SLAMF7, SLC17A9, SLC1A4, SLC38A10, SLC38A5, SMDT1, SPAG4, SPATS2, SPCS1, SPCS2, SPCS3, SRM, SRP54, SRP72, SRPRB, SSR1, SSR2, SSR3, SSR4, ST6GAL1, ST6GALNAC4, STARD5, STT3B, SUB1, SYVN1, TAPBPL, TCF4, TENT5C, TMBIM6, TMED9, TMEM208, TMEM258, TNFRSF13C, TNFRSF17, TOR3A, TP53INP1, TPST2, TUBA4A, TXNDC11, TXNDC15, TXNDC5, UBA5, UBE2J1, VOPP1, XBP1, ZBP1

Column: 41590_2024_1943_MOESM3_ESM.xlsx-Table_3a-Unnamed_1
Genes (456): A2M, A4GALT, ABCB1, ABCG1, ABCG2, ACKR1, ACVRL1, ADAMTS9, ADCY4, ADGRF5, ADGRL4, AFAP1, AFAP1L1, AFF1, AKT3, ANGPT2, ANGPTL2, ANKRD11, AP1S2, APBB2, APOL3, APOL6, APOLD1, AQP1, ARAP3, ARHGAP31, ARHGEF15, ARID5A, ARPC1B, ARRDC3, BAALC, BAG3, BCAP29, BCAR1, BCL6B, BIRC2, BMPR2, BNIP2, BORCS7, C17orf67, C1orf115, C1orf21, C1orf54, C2CD2, C2CD4B, CALCOCO2, CALCRL, CAMKK2, CAV1, CAV2, CAVIN1, CAVIN2, CBX4, CCDC50, CCL14, CCL2, CCN2, CD200, CD34, CD59, CD93, CDC27, CDC42BPA, CDH5, CDK17, CDKN1A, CELF1, CEP170, CEP68, CFDP1, CLDN14, CLDN5, CLEC14A, CLEC1A, CLEC2B, CLIC2, CLIC4, CMIP, CNKSR3, CNRIP1, CNST, COL15A1, COL4A1, COL4A2, COX7A1, CPLX1, CPNE8, CREBRF, CRIP2, CRYBG3, CSF3, CTTNBP2NL, CWC25, CYYR1, DAPK3, DDX17, DENND5A, DGKD, DGKH, DIPK2B, DLC1, DLL4, DNAJB4, DNAJC18, DOC2B, DOCK6, DOCK9, DPYSL2, DUSP6, DYNC1LI2, ECE1, ECSCR, EFNA1, EFNB1, EGFL7, EHD4, ELF2, ELK3, EMCN, EMP1, ENG, ENPP2, EOGT, EPAS1, ERBIN, ERG, ESAM, ESM1, ETS1, F2RL3, F8, FABP4, FAM167B, FAM241A, FLCN, FLI1, FLT1, FMNL2, FOXF1, FOXO1, FRMD4A, FRY, FXYD6, GABARAPL2, GALNT18, GARRE1, GASK1B, GBP4, GCNT2, GFOD1, GFOD2, GIMAP6, GIMAP8, GIT1, GJA1, GNAI2, GNG11, GNG12, GPR146, GRB10, HAPLN3, HBEGF, HECW2, HEG1, HELZ2, HEY1, HIP1, HIP1R, HIPK3, HIVEP2, HLX, HOXD10, HRCT1, HSPG2, HYAL2, ICAM1, ICAM2, ICAM4, ID1, ID3, IFI16, IFI44, IFI44L, IFIT2, IFIT3, IFIT5, IGFBP4, IGFBP7, IL15RA, IL33, IL3RA, IL6ST, INO80D, INPP1, INSIG1, INSR, IRAK2, IRF1, IRF9, IST1, ITGA2, ITGA5, ITGA6, JAG1, JAK1, JAM2, JCAD, JDP2, JMJD1C, KALRN, KANK1, KANK3, KANSL1, KBTBD2, KCNN2, KDR, KITLG, KLC1, KLF11, KLF2, KLF7, KLHL21, KLHL5, LAMA4, LATS2, LDB2, LEPR, LIFR, LIMS2, LIX1L, LMO2, LRCH1, LRRC32, LRRC8C, LUZP1, MAFF, MAFK, MAGI1, MAP3K3, MAPK3, MAPRE2, MAST4, MBNL1, MBNL2, MCAM, MCF2L, MEF2A, MEF2C, MEIS2, MLKL, MMP1, MMRN1, MMRN2, MPDZ, MSN, MTUS1, MX1, MYCT1, MYO1E, NACC2, NAV1, NAV2, NCOA7, NDRG1, NEDD4, NEDD9, NES, NFAT5, NNMT, NOSTRIN, NOTCH1, NOTCH4, NPDC1, NPNT, NPTX2, NR5A2, NRIP1, NRN1, NUAK1, OLFM1, OSBPL1A, PALMD, PARP14, PCDH1, PDGFB, PECAM1, PELO, PGF, PHF10, PICALM, PIEZO1, PIK3C2B, PIK3R3, PIM3, PITPNC1, PJA2, PKIG, PLA2G4C, PLCB1, PLEKHA1, PLEKHG1, PLPP1, PLPP3, PLS3, PLVAP, PLXNA2, PLXND1, PNP, PODXL, PPFIBP1, PREX2, PRKCH, PRSS23, PSMB8, PTGR3, PTPN14, PTPRB, PTPRE, PTPRG, PTPRK, PTPRM, PXDN, RALGAPA2, RAMP2, RAMP3, RAP2A, RAPGEF4, RAPGEF5, RASGRP3, RASIP1, RASSF1, RASSF3, RBMS3, RBP7, RCAN1, RDX, RFLNB, RGS12, RGS16, RGS3, RHOJ, RIPOR1, RND1, RNF19B, RNF38, ROBO4, RPGR, S1PR1, SASH1, SCARF1, SEC14L1, SELE, SERPINE1, SETX, SGK1, SH2B3, SH3BP5, SHANK3, SHC2, SHE, SHFL, SHROOM4, SIK2, SIPA1L2, SLC12A7, SLC2A3, SLC39A13, SLC41A1, SLC4A7, SLCO2A1, SLCO4A1, SLFN5, SMAD1, SNAI1, SNRK, SNTB2, SOCS2, SOX18, SOX7, SPAG9, SPARCL1, SPG7, SPRY1, SPRY4, SPTBN1, SRGAP2, SSH1, ST3GAL6, STAT3, STC1, STING1, STOM, STX12, STX2, SULF2, SYNJ2, SYNPO, TAMALIN, TANC1, TAOK2, TAP1, TBC1D15, TCF15, TCF4, TCIM, TEK, TFPI, TGFBR2, TGFBR3, THBD, TIE1, TIFA, TIMP3, TLL1, TM4SF18, TMCC3, TMEM204, TMEM255B, TMEM88, TNFRSF10D, TNFSF9, TNPO1, TNS2, TOPORS, TOX2, TRIM56, TRIM69, TRIOBP, TSHZ1, TSLP, TSPAN7, TUBB6, UPP1, UTRN, VAMP5, VCAM1, VEGFC, VGLL4, VPS37B, VWF, WARS1, WNT2B, WWTR1, XAF1, YES1, YPEL2, YTHDC1, YWHAH, ZBTB16, ZBTB43, ZC3H12C, ZCCHC14, ZEB1, ZNF281, ZNF385D, ZNFX1

Column: 41590_2024_1943_MOESM3_ESM.xlsx-Table_3a-Unnamed_2
Genes (377): ABCA8, ABI3BP, ACO1, ACTA2, ADAMTS1, ADAMTS2, ADGRD1, ADH1B, ADH5, AEBP1, AK3, ALDH1A1, ALDH1A2, ALDH1A3, ALDH9A1, ANG, ANGPTL2, ANGPTL4, ANTXR1, ANXA5, APOD, AQP1, AR, ARL4D, ARSG, ARSI, ASPHD1, ATP10D, BCHE, BDH2, BDKRB1, BGN, BMP1, BMP2, BTD, C11orf96, C1QTNF1, C1R, C1S, C2, C3, C7, CA12, CADM3, CALB2, CALD1, CALHM2, CAV1, CAVIN1, CAVIN2, CAVIN3, CCBE1, CCDC71L, CCDC80, CCN1, CCN5, CCNYL1, CD151, CD248, CD276, CD99, CDH11, CEMIP, CERCAM, CFB, CFH, CFI, CHI3L2, CLDN11, CLEC11A, CLIC4, CLMP, CMBL, CMKLR2, CNRIP1, COL14A1, COL16A1, COL1A1, COL1A2, COL3A1, COL5A1, COL5A2, COL6A1, COL6A2, COL6A3, COL8A1, COLEC12, COPZ2, CPE, CPXM1, CREB3L1, CRISPLD2, CRTAP, CTHRC1, CTNNAL1, CTSF, CTSK, CXCL12, CXCL14, CXCL6, CYB5R3, CYP1B1, CYP7B1, CYTL1, DAB2, DCN, DECR1, DES, DIO2, DIRAS1, DKK3, DPP4, DPT, DPYS, DRAM1, DRC9, DSC3, DTWD1, DYRK3, ECI2, ECM1, ECM2, EFEMP1, EFEMP2, EGFL6, EGFR, EGR1, EHD2, EMILIN1, EMILIN2, ENPP2, EPGN, EPS8, ERRFI1, FAM110B, FAM114A1, FAM20A, FAP, FAS, FBLN1, FBLN2, FBN1, FEZ1, FGF2, FGF7, FIBIN, FILIP1L, FJX1, FKBP10, FLRT2, FN1, FRAS1, FRMD6, FSTL1, FXYD1, G6PC3, GALNT1, GALNT18, GAS1, GASK1B, GATA6, GBP2, GCNT1, GFPT2, GFRA2, GJA1, GJB2, GLIPR1, GLT8D2, GPC3, GPR176, GRIA2, GSTA4, GSTM3, HAND2, HAS1, HEG1, HEXA, HGF, HP, HS2ST1, HSPB6, HSPB7, HTRA1, IFI16, IGF1, IGFBP3, IGFBP4, IGFBP5, IGFBP6, IGFBP7, IL10, IL13RA2, IL33R, IL6, IL6ST, INHBA, ISLR, JAM3, KDELR3, LAMA4, LAMB1, LAYN, LGALS1, LGALS3BP, LGI2, LHFPL6, LIMA1, LOX, LOXL1, LOXL2, LRP1, LRRC17, LRRN4, LTBP4, LUM, LXN, MAF, MAGED1, MAOB, MARCHF3, MEDAG, MEIS2, MFAP4, MGARP, MGP, MGST1, MLLT11, MMP11, MMP14, MMP19, MMP2, MMP23B, MRGPRF, MSRB3, MTSS1, MXRA5, MXRA8, MYLK, NAV3, NBL1, NEXN, NID2, NNMT, NR2F1, NR4A1, OAF, OGN, OLFML1, OLFML3, OSR1, P3H1, P3H2, PAMR1, PAPPA, PAPSS2, PCOLCE, PDGFRA, PDGFRB, PDGFRL, PDIA3, PDLIM2, PDLIM3, PDPN, PGM2, PHLDA1, PLA2G2A, PLA2G7, PLAC9, PLAT, PLIN2, PLIN3, PLPP4, PLS3, PMP22, PODN, POSTN, PRELP, PRG4, PROCR, PRRX1, PSD3, PTGDS, PTGER3, PTGIS, PTHLH, QSOX1, RAB31, RAMP1, RAMP2, RARRES2, RASSF8, RCAN2, RCN3, RECK, RETREG1, RGS3, RGS4, RGS5, RNH1, ROR1, SBSN, SCARB2, SDC2, SELENOM, SELENOP, SERPINB2, SERPINB4, SERPINE1, SERPINE2, SERPINF1, SERPING1, SERPINH1, SFRP2, SFRP4, SGCB, SGK1, SH3GLB1, SLC12A8, SLC16A1, SLC25A37, SLC39A8, SLC43A2, SLIT3, SMOC2, SMTNL2, SNAI2, SNUPN, SOD2, SOD3, SPARC, SPON2, SRPX, SRPX2, SSPN, ST6GALNAC6, STEAP1, SULT1A1, SVEP1, TAFA3, TAGLN, TBC1D1, TBX3, TCF21, TDO2, TGFB1I1, TGFB3, TGFBI, THAP2, THBS2, THY1, TIMP1, TIMP2, TM2D3, TMBIM4, TMEM151A, TMEM158, TMEM165, TMEM200A, TMEM37, TMEM45A, TMEM91, TMEM98, TNFAIP6, TPM2, TPST1, TSPAN4, TWIST1, UPK3B, VASN, VCAM1, VNN1, VTN, WLS, WNT2, WNT5A, WT1
